Paper: PMC10237015
Source: Rummagene, which extracts columns of genes from supplementary tables. Genes are given as human symbols even where the study used another organism, and not in the table's order.

Column: fneur-14-1179761.nxml--Covariates
Caption: 59 patients, and their molecular and clinical information related to WHO5 was summarized in **Table 1**  Clinical feature and WHO5 related information of patients with gliomas in train and test setsSexAgeWHO5_pathologic_diagnosisGradeACVR1ATRXBCORBRAFCDK4CDK6CDKN2ACDKN2BCICEGFRFBXW7FGFR1FGFR2FGFR3FGFR4FUBP1H3F3AHIST1H3BHIST1H3CIDH1IDH2KITKMT5BKRASMAP2K1METMYBMYBL1MYCMYCNNF1NOTCH1NRASNTRK2NTRK3PDGFRAPEG3PIK3CAPIK3CBPIK3R1PPM1DPTENPTPN11RB1SMARCA4SMARCB1TERTTOP3ATP53TSC1TSC2YAP1chr1pchr7pchr7qchr9pchr10pchr10qchr17chr19q
Genes (52): ACVR1 ATRX BCOR BRAF CDK4 CDK6 CDKN2A CDKN2B CIC EGFR FBXW7 FGFR1 FGFR2 FGFR3 FGFR4 FUBP1 H3-3A H3C2 H3C3 IDH1 IDH2 KIT KMT5B KRAS MAP2K1 MET MYB MYBL1 MYC MYCN NF1 NOTCH1 NRAS NTRK2 NTRK3 PDGFRA PEG3 PIK3CA PIK3CB PIK3R1 PPM1D PTEN PTPN11 RB1 SMARCA4 SMARCB1 TERT TOP3A TP53 TSC1 TSC2 YAP1

Column: Table_3.XLSX-Sheet1-Table_3_The_coefficient_of_each_factor
Caption: of each factor. The risk score and coefficient for each factor are shown in **Supplementary Table S3**  Click here for additional data file
Genes (6): CDK4 CDK6 CDKN2A FGFR2 IDH1 KIT

Column: fneur-14-1179761.pdf-2-Covariates
Genes (15): ACVR1 ATRX BCOR BRAF CDK4 CDK6 CDKN2A CDKN2B CIC EGFR FBXW7 FGFR1 FGFR2 FGFR3 FGFR4

Column: fneur-14-1179761.pdf-3-Covariates
Genes (23): FUBP1 H3-3A H3C2 H3C3 IDH1 IDH2 KIT KMT5B KRAS MAP2K1 MET MYB MYBL1 MYC MYCN NF1 NOTCH1 NRAS NTRK2 NTRK3 PDGFRA PEG3 PIK3CA

Column: fneur-14-1179761.pdf-4-Covariates
Genes (14): PIK3CB PIK3R1 PPM1D PTEN PTPN11 RB1 SMARCA4 SMARCB1 TERT TOP3A TP53 TSC1 TSC2 YAP1

Column: Table_2.XLSX-Sheet1-Table_2_Univariate_and_Multivariable_Cox_regression_analysis_of_HGG_and_LGG_group
Caption: Cox analyses on these factors in low-grade glioma (LGG) and high-grade glioma (HGG), respectively (**Supplementary Table S2**)  Click here for additional data file
Genes (30): BRAF CDK4 CDK6 CDKN2A CDKN2B EGFR FGFR1 FGFR2 FGFR3 FGFR4 IDH1 KIT KRAS MET MYB MYBL1 MYC MYCN NOTCH1 NTRK2 NTRK3 PDGFRA PEG3 PIK3CA PTEN PTPN11 RB1 TERT TOP3A TP53
